Paper: PMC6662485
Gene lists read by software from the paper's tables and supplementary files (Rummagene). Names were converted to human gene symbols, whatever the organism studied; row order is not kept.

Column: 8516858.f1.xls-supplementary_table_3-Unnamed_2
Caption: Supplementary Table 1: 169 known miRNAs differently expressed between somatotroph adenomas and healthy pituitary samples; Supplementary Table 2: 169 miRNAs mapped to 6377 mRNAs; Supplementary Table 3: The target mRNAs of hsa-miR-320a and hsa-miR-423-5p; Supplementary Table 4: The target mRNAs of hsa-miR-320a and hsa-miR-423-5p by microarray analysis of somatotroph adenomas and healthy pituitary samples were used to test expression of and proteins of hsa-miR-320a and hsa-miR-423-5p. Supplementary Table 5: The target proteins of hsa-miR-320a and hsa-miR-423-5p by proteomic analysis of somatotroph adenomas and healthy pituitary samples  Click here for additional data file
Genes (507): PNN, BPNT2, OSBPL5, IGHMBP2, GMEB2, RALA, CORO2B, FBXO44, PPP5C, TCEANC2, PTTG1, C17orf75, LRP11, WNT10B, MARCHF4, XBP1, CTSD, FAM124A, SYTL4, CD72, PPP2R5B, STX2, SLC26A2, FAM20B, TGOLN2, RPUSD1, SNX1, NCKIPSD, TACC2, PPARGC1B, CYTIP, MLYCD, ELN, DUSP2, SCUBE3, GDF6, DBNDD1, STK38, ANKRD2, FRMPD3, NRN1, TAOK2, AGPS, PCDHGC5, EXOC6B, BTN1A1, PROCA1, ECEL1, MAPRE3, SCML2, CA12, EIF5, TMEM14C, MINDY3, RPS6KA2, SLC8B1, ARHGAP6, EPO, SHPK, SLC4A3, SPTSSA, PSMD11, YWHAQ, ERCC1, MAMLD1, HTRA3, PLAGL2, CGRRF1, RHBDL3, LSM11, HECTD2, PLEKHB2, TNFRSF13B, KRT82, PRDM12, TRMT2A, TNFRSF13C, PDLIM4, GPBP1, ATG14, ATXN1, GDF11, CD226, MTFR1, CDK6, SLC2A11, DBN1, SPPL2A, PALLD, C6orf118, SCLY, TBL1X, BACH2, ARHGDIA, ANAPC15, KAT2A, CD4, RNFT2, CUX1, DNAJC8, ERF, CNPY4, GRAMD2A, WNT3, MCF2L, VGF, B4GALT6, BATF2, SCN2A, HIVEP2, VSX2, CCND2, FAM219A, FAM117A, PDPK1, WSB1, FAM181A, PCNX1, ARHGEF10L, LUC7L2, LRRC3, ZC3H13, BTK, BTG1, MCM7, IKZF4, CD74, USP25, RAMAC, NRG2, RAB11FIP1, GFPT2, CEP85, MBD3, BRSK2, TMED1, ASB1, UNC13C, PLEK, PHAF1, PCDHB3, NRXN3, SNX19, PPARA, PCGF1, CLN6, OPRD1, CPA4, VPS33A, PAX8, DISP2, MSI2, IMPG2, C6, N4BP1, PXK, YIPF4, MAU2, POGZ, GSS, SIDT1, FBXO27, TMCC3, SGIP1, CUL3, GPX8, DNASE1, CD93, SOX4, COQ10B, SYNGR2, PFDN1, ARHGEF2, OCEL1, LRTM2, NIP7, TOR1B, PCDH12, ASF1B, FXYD7, ADAMTS10, SLC22A11, PIAS4, TYRO3, BAP1, SORT1, PAIP2B, HIF3A, NONO, APOA5, SCO1, CDH20, RPLP1, SPRING1, RAB11FIP5, SYT1, MMP15, PHF3, GPNMB, PACSIN2, CHRAC1, EMC7, IDE, TSLIG2, DAGLA, PUM1, MAX, CISD2, ZNF692, SMOX, RBFOX1, SLC6A8, BHLHE41, GPC1, CBFA2T3, ADAM19, EFS, CELF3, SLC45A4, DNAAF9, CELSR2, GUCA1B, RBM27, SESN2, LRATD1, C7, DERL2, C4orf33, COX11, RAB3C, MAPK1, VPS26C, GNAI2, METTL27, RAB9B, GRIK5, RNF187, TSPAN11, GNB3, ADH5, POU2F1, PRKCG, LMO3, CYB561A3, RP2, PITPNM2, SNX3, BSCL2, GLT1D1, MDFIC, ALG10B, PRSS16, TCF3, ANGEL1, CEBPB, IGSF10, SLC6A11, CTSA, TUB, PRRC1, RAB15, ASIC1, NPC1, KPNB1, GOLPH3, CHD5, SMAD2, HLA-DOA, SPSB3, SOST, BANP, NRK, ZNF175, GID8, PIKFYVE, PPIL3, PDLIM2, PLA2G3, VPS8, NECTIN1, SLC52A3, PCDHGC3, HOXA7, ADGRD1, GLIS2, NABP1, ACADS, ZNF747, SLC35H1, ADISSP, ENC1, SNAPC2, DLL4, MED17, MKNK2, RMDN3, PCDHAC2, FOSL2, CTIF, MARCHF7, CCNF, SLC26A6, ICAM1, TMOD3, TMEM37, HRK, DAAM2, SCARA3, FZD7, RBMS2, TNS4, AGFG2, MCM6, PDXP, TNFRSF17, ADAM28, GOLPH3L, PABPN1, CTNS, CX3CL1, GSTM2, TNFRSF21, SETX, FSTL4, UNC93B1, SLC12A6, KCNIP3, ITGA9, TFCP2L1, BARHL1, MRAP2, STAT3, ARK2C, ZBTB47, NCAN, ATP6V1G2, SNED1, BLOC1S5, STEAP2, TCTN3, MARVELD1, GET4, ARID5B, RAB6B, CACTIN, MAPK3, DDX54, BNIP1, ATP5MC3, CYP46A1, ABR, POLR1A, CFLAR, CD8A, SIX2, CLCF1, SMG6, ADCY6, NOTCH2, SLC25A17, CGGBP1, CDKL3, SLC38A7, ZNF3, MRPL49, CCDC80, CHST14, SHANK3, AXL, AHDC1, DBF4, HOXB5, TNFRSF8, ZNF500, ADGRE1, FAM228A, ADGRG6, ZNF585A, SLC29A4, NACC2, PHOSPHO1, ING5, MLEC, S1PR4, TMX4, NXT2, LARS2, SPECC1, SUPT16H, PDGFRL, EMP1, TRPV4, NTN1, PEX10, SCN1A, WWC1, PRKCB, UBE2C, TGFBR3, NTAQ1, ABCA2, ZDHHC5, VDAC1, LTF, CAPN15, NGFR, ROBO4, MED10, MPV17, GARRE1, CAMK1G, KIF3C, REXO5, ADAMTS5, GFER, KNDC1, SLC39A11, TMUB1, GOPC, SCN3A, BRD3, NACC1, RGMB, CHST8, CLIP2, PCSK2, EEPD1, ELK1, NAA25, SNIP1, H2AZ2, TPSD1, PHF24, MSL2, XYLT1, TRAM2, USB1, PRG2, PLEKHG3, LIFR, ARHGEF7, ANOS1, MAPK8IP3, NOD2, RTKN, CERS6, USP13, RNF144B, WDR82, HADH, SLITRK3, EGFL7, SATB2, DCK, GOLT1B, NMNAT2, KRI1, ZSWIM6, CD3G, CLMN, TFPI, CSRNP2, UBXN4, LCMT2, MTCL2, NAT1, ZHX3, CCL22, MOGAT2, OTUB2, OTP, CYB561D2, PMM1, SMARCA5, PEX6, GGT5, SPRY3, ARF3, SLC6A7, SMAD6, FOSL1, SLC6A1, CEACAM1, CPLX1, ZNF483, AGPAT3, GBP3, SYP, HDAC5, NPTX2, RAB11FIP3, NT5C3A, MAZ, PLXNC1, SH3GL1, TBCB, MRC2, MTMR12, MTPAP, RAB11A, SLC10A3, PPHLN1, ATG4D, AP1M2, USP30, DUSP4, IRAK2

Column: 8516858.f1.xls-supplementary_table_3-Unnamed_3
Genes (505): B4GALT6, SLC2A11, YWHAQ, WWC1, CPA4, SLC6A11, C4orf33, SIDT1, NRN1, PABPN1, HOXB5, ADGRG6, ZNF585A, SCARA3, ATP5MC3, CA12, PCNX1, NAA25, MTCL2, CD74, NAT1, ZNF175, TNFRSF13C, PDGFRL, PCDHB3, LRTM2, AXL, SLC29A4, ZC3H13, PRSS16, TRMT2A, POU2F1, MRAP2, FXYD7, HIVEP2, VSX2, RPLP1, RALA, ADGRD1, SLC22A11, POLR1A, BLOC1S5, EPO, NCKIPSD, MBD3, GGT5, HTRA3, TSPAN11, ASIC1, TAOK2, TACC2, GET4, ARHGAP6, SH3GL1, BACH2, HECTD2, GOPC, DNAJC8, CTNS, ALG10B, NRG2, LIFR, CD3G, PLEKHB2, SLC39A11, ENC1, DERL2, PPP2R5B, RPUSD1, ANAPC15, CERS6, SIX2, LTF, DNAAF9, ARHGEF2, GARRE1, SCN2A, RP2, GPC1, XYLT1, TCF3, TMUB1, LRATD1, BTK, TMX4, FAM219A, CHRAC1, SMAD2, PUM1, S1PR4, ING5, GDF11, CCNF, TYRO3, DLL4, WNT10B, TNFRSF17, MARVELD1, GFPT2, MED10, GRAMD2A, PDPK1, RMDN3, CYP46A1, ZDHHC5, LARS2, H2AZ2, LUC7L2, UNC13C, CAPN15, VDAC1, GNB3, KPNB1, PXK, TCTN3, CD4, GFER, PEX10, TCEANC2, MCM6, SLC6A1, HIF3A, FOSL1, CLMN, PPARA, IDE, UBXN4, RAB6B, PMM1, SLC6A8, NABP1, TFPI, RAB3C, CTSD, PPARGC1B, CLCF1, SATB2, BTG1, ADAM28, DUSP2, NRK, RAB11FIP3, GRIK5, RNF187, SLC45A4, OSBPL5, STX2, CCDC80, MLEC, TGOLN2, CBFA2T3, ITGA9, LCMT2, GSTM2, RAB15, PCDH12, WNT3, PALLD, SLC38A7, CTIF, PCDHGC3, FOSL2, COX11, CELSR2, RAB9B, SCN1A, TRAM2, SGIP1, ZBTB47, NOD2, CDKL3, USP13, BSCL2, PDLIM2, BATF2, MMP15, NOTCH2, PITPNM2, SPECC1, GPNMB, APOA5, BARHL1, NGFR, ICAM1, DCK, ARID5B, LMO3, SLC26A2, ELN, NPTX2, PTTG1, PDXP, SPRING1, FAM117A, SMARCA5, SLITRK3, COQ10B, PAIP2B, CNPY4, RBFOX1, PHF24, ATG14, SNX1, ATXN1, PCGF1, MSI2, MTMR12, USP30, WDR82, GPX8, DISP2, CD72, PROCA1, TBL1X, ADCY6, CLN6, PNN, GID8, ATG4D, LSM11, BPNT2, HLA-DOA, ZNF117, MINDY3, MAPK3, ADAMTS5, MAPK1, SLC6A7, ZNF747, OTUB2, N4BP1, CDK6, ADAM19, PRG2, VGF, VPS33A, PRKCG, VPS26C, BANP, ELK1, SLC10A3, ATP6V1G2, CCL22, PRDM12, SYNGR2, GUCA1B, KRT82, PHF3, BTN1A1, EMC7, PLEK, ACADS, TMOD3, SLC26A6, HADH, VPS8, GPBP1, BNIP1, NCAN, SHPK, NTN1, DBNDD1, ANKRD2, NIP7, EIF5, NRXN3, SMAD6, CTSA, SLC8B1, EEPD1, RAB11A, PCDHAC2, MAPK8IP3, FZD7, FBXO27, ADISSP, IRAK2, WSB1, CFLAR, MED17, TGFBR3, EMP1, SESN2, C17orf75, EFS, NT5C3A, KRI1, CD8A, SPTSSA, CDH20, TMED1, ROBO4, FBXO44, PRKCB, AGFG2, NONO, HDAC5, GBP3, ECEL1, SMG6, TSLIG2, GMEB2, DBN1, TMEM37, ZHX3, RAMAC, TMCC3, UBE2C, PAX8, RHBDL3, C6, NMNAT2, NPC1, CD226, SPSB3, GNAI2, SUPT16H, KIF3C, CUL3, SNX19, LRP11, PDLIM4, SETX, SCLY, PLEKHG3, RBM27, DAAM2, STK38, GLIS2, MAZ, LRRC3, FRMPD3, MTFR1, METTL27, ZSWIM6, PLAGL2, TNFRSF8, MCF2L, C6orf118, STEAP2, SYP, CLIP2, STAT3, TMEM14C, CORO2B, SLC25A17, CEACAM1, RBMS2, ADH5, EXOC6B, USB1, SORT1, CX3CL1, PLXNC1, PHAF1, CUX1, KCNIP3, OPRD1, PACSIN2, SPPL2A, ZNF692, SCUBE3, MSL2, RAB11FIP1, IKZF4, CHST8, SLC4A3, ARF3, TOR1B, PLA2G3, TNS4, PHOSPHO1, PEX6, SCO1, CACTIN, ZNF500, SOX4, FAM20B, TPSD1, ZNF3, PRRC1, SLC35H1, SMOX, AGPS, ERF, FAM181A, IGSF10, DBF4, RNF144B, MAPRE3, CSRNP2, CYB561A3, IGHMBP2, USP25, PFDN1, CGRRF1, RTKN, MKNK2, GOLPH3L, CHD5, GOLT1B, ARHGDIA, PCSK2, KNDC1, DAGLA, SPRY3, GOLPH3, PIKFYVE, NECTIN1, MAU2, SHANK3, AP1M2, SLC12A6, SYTL4, MPV17, PPIL3, ZNF483, TNFRSF13B, SCN3A, CGGBP1, ARHGEF7, SNAPC2, RAB11FIP5, DUSP4, YIPF4, CISD2, AHDC1, MRC2, NACC1, TFCP2L1, MTPAP, SCML2, CHST14, TBCB, EGFL7, RNFT2, RPS6KA2, MAMLD1, NTAQ1, ARHGEF10L, CYB561D2, CD93, TUB, BRSK2, PSMD11, IMPG2, ADAMTS10, TNFRSF21, CEBPB, CYTIP, AGPAT3, MOGAT2, SLC52A3, MDFIC, ASB1, ABCA2, NACC2, ADGRE1, SNIP1, XBP1, SNED1, ANOS1, CELF3, GLT1D1, PIAS4, CAMK1G, GDF6, POGZ, FSTL4, ASF1B, ARK2C, MAX, ANGEL1, PPP5C, GSS, MLYCD, OCEL1, ABR, SYT1, DNASE1, C7, CEP85, NXT2, PCDHGC5, CCND2, DDX54, RGMB, CPLX1, BAP1, FAM124A, PPHLN1, UNC93B1, TRPV4, BHLHE41, ERCC1, FAM228A, MCM7, BRD3, SOST, HRK, SNX3, HOXA7, OTP, KAT2A, MRPL49
